Paper: PMC10339807
Source: Rummagene, which extracts columns of genes from supplementary tables. Genes are given as human symbols even where the study used another organism, and not in the table's order.

Column: fphys-14-1129889.pdf-0-Name_of_C2H2-ZF_protein
Genes (10): GLI1, ZEB1, ZEB2, ZFX, ZNF143, ZNF233, ZNF263, ZNF32, ZNF384, ZNF687

Column: fphys-14-1129889.pdf-1-Name_of_C2H2-ZF_protein
Genes (5): KLF17, KLF9, ZHX2, ZKSCAN4, ZNF148
